Source: Rummagene, which extracts columns of genes from supplementary tables. Genes are given as human symbols even where the study used another organism, and not in the table's order.

Genes (6): CYLD MYSM1 USP1 USP10 USP15 USP50
Column: cancers-12-01103.nxml--Regulatory_DUB
Caption: **Table 1**  List of DUBs involved in hematological disordersUSP1USP50USP15USP10PR-DUB,BAP1USP14 and UCHL5MYSM1CYLD

Paper: PMC7281754
